Paper: PMC9654693
Gene lists read by software from the paper's tables and supplementary files (Rummagene). Names were converted to human gene symbols, whatever the organism studied; row order is not kept.

Column: cells-11-03414.nxml--Marker
Caption: MERTK, C1Q, TREM2, SALL1, GLUT5, GAS6, CD68, TMEM119 and P2RY12, which are summarised in **Table 1**  Common microglia identity markers. TMEM119—Transmembrane protein 119; IBA1—Ionized calcium binding adaptor molecule 1; P2RY12—P2Y Purinergic receptor 12; CD11B—Cluster of differentiation 11B; CD45—Cluster of differentiation 45; CD68—Cluster of differentiation 68; TREM2—Triggering receptor expressed on myeloid cells 2; PU.1—Transcription factor PU.1; C1QA—Complement Component 1 subunit Q A chain; GPR34—G protein coupled receptor 34; MERTK—MER proto oncogene tyrosine kinase; CX3CR1—C-X3-C chemokine receptor 1; SALL1—Sal like protein 1; GLUT5—Glucose transporter 5; GAS6—Growth arrest specific 6; CD14—Cluster of differentiation 14TMEM119IBA1P2RY12CD11BCD45CD68TREM2PU.1C1QAMERTKCX3CR1SALL1GLUT5GAS6CD14
Genes (15): SPI1, ITGAM, SLC2A5, CD68, PTPRC, TREM2, SALL1, P2RY12, AIF1, GAS6, CD14, CX3CR1, TMEM119, C1QA, MERTK
